Source: Rummagene, which extracts columns of genes from supplementary tables. Genes are given as human symbols even where the study used another organism, and not in the table's order.

Genes (29): MSH5, TWF1, F8, ACKR2, C6orf47, F2, MAB21L3, C2, F7, UBA7, C7, DIO2, DIO3, SEMA4D, ATP5PF, PRB3, GPANK1, C6, PLEKHM1, ARHGEF15, C3, F5, C5, C4A, NDUFA2, CLIC1, BAG6, F3, CD80
Column: pone.0256674.s002.xls-Raw_data-Unnamed_0
Caption: individual level data underlying Fig 9C and 9D are provided in the S1 and **S2**  Data underlying Fig 9D.(XLS)  Click here for additional data file

Paper: PMC8376012
